Paper: PMC7064992
Gene lists read by software from the paper's tables and supplementary files (Rummagene). Names were converted to human gene symbols, whatever the organism studied; row order is not kept.

Column: JFO-65-406-s006.xlsx-Table_S2-SUPPLEMENTARY_TABLE_S2_Percentages_of_hybrid_IDs_in_all_ten_gel_fractions_by_the_direct_method; JFO-65-406.nxml--Direct
Caption: conventional library searching. Using our recently developed hybrid search 15, as shown in Table **S2**  Table S2. Percentages of hybrid IDs in all ten gel fractions by the direct method  Click here for additional data file
Genes (8): F9 ATP5PF F2 F7 F3 F8 F5 F10

Column: JFO-65-406.nxml--Unnamed_0
Caption: Hair cuticular keratins are major components of hair proteome. Table **2**  Comparison of sequence coverage (%) of hair cuticular keratins from spectral library and Sequest searching in all ten fractions by the direct methodKRT31KRT32KRT33AKRT33BKRT34KRT35KRT36KRT37KRT38KRT81KRT82KRT83KRT84KRT85KRT86Average
Genes (15): KRT32 KRT83 KRT82 KRT84 KRT35 KRT86 KRT31 KRT37 KRT38 KRT36 KRT33A KRT85 KRT81 KRT33B KRT34
